Paper: PMC11718117
Source: Rummagene, which extracts columns of genes from supplementary tables. Genes are given as human symbols even where the study used another organism, and not in the table's order.

Column: 41598_2024_Article_84688.nxml-Table_4-Gene
Genes (10): ARID1A, BRCA2, CDKN2A, CREBBP, MSH2, NOTCH1, NOTCH2, POLE, PTCH1, TP53
